Source: Rummagene, which extracts columns of genes from supplementary tables. Genes are given as human symbols even where the study used another organism, and not in the table's order.

Genes (154): ANGPT2 BMP10 BMP15 BMP6 BMP8A CCL1 CCL11 CCL14 CCL15 CCL16 CCL17 CCL18 CCL2 CCL21 CCL22 CCL23 CCL24 CCL26 CCL27 CCL28 CCL3 CCL3L3 CCL4 CCL7 CLCF1 COL1A1 COL1A2 COL2A1 COL4A3 COL4A4 COL4A6 COL6A2 COL6A6 COL9A2 COMP CSF1 CSF2 CXCL1 CXCL10 CXCL11 CXCL12 CXCL17 CXCL2 CXCL3 CXCL5 CXCL6 CXCL9 EDA EREG FGF1 FGF10 FGF16 FGF17 FGF18 FGF19 FGF2 FGF21 FGF23 FGF5 FGF7 FGF8 FGF9 FLT3LG GDF10 GDF3 GDF5 GDF6 GDF9 IFNA1 IFNA10 IFNA13 IFNA14 IFNA16 IFNA17 IFNA2 IFNA21 IFNA4 IFNA6 IFNA7 IFNA8 IFNE IFNW1 IGF1 IGF2 IL12A IL12B IL13 IL15 IL17A IL17B IL17C IL1A IL1B IL1RN IL2 IL20 IL21 IL22 IL23A IL24 IL25 IL27 IL3 IL32 IL33 IL34 IL38 IL4 IL6 IL7 IL9 INHBB INHBC INHBE INS KITLG LAMB1 LAMB3 LAMB4 LAMC3 LIF LTA LTB MSTN NODAL NTF3 OSM PDGFA PDGFC PDGFD PF4 PPBP PRL SPP1 TGFA THBS2 THBS4 THPO TNF TNFSF11 TNFSF12 TNFSF13 TNFSF13B TNFSF15 TNFSF4 TNFSF8 TNN TNR TNXB TSLP VEGFA VTN VWF XCL2
Column: 41467_2025_57551_MOESM6_ESM.xlsx-Fig_3C-Matched_ligand_and_receptor_list_using_cell-cell_interaction_database_in_Bader_lab_https_baderlab_org_CellCellInteractions

Genes (48): BMP7 CCL19 CCL22 CCL25 CCL4 CNTF COL11A2 COL1A1 COL27A1 COL2A1 COL3A1 COMP CTF1 CX3CL1 CXCL1 CXCL12 CXCL14 CXCL2 EPO FGF1 FGF14 FGF2 FGF22 IFNA1 IFNK IL13 IL1A IL1B IL9 INHBB INHBE LAMA2 LAMB2 LAMC1 LEP PDGFA PDGFB PPBP PRL TGFB1 TGFB2 TGFB3 THBS1 THBS2 THBS3 TNFSF13B VEGFB VEGFC
Column: 41467_2025_57551_MOESM6_ESM.xlsx-Fig_3C-Unnamed_1

Genes (68): ACVR1 ACVRL1 CCR1 CCR6 CCR7 CD4 CSF1R CSF3R CXCL16 CXCR4 EFNA1 EGFR EPOR ERBB2 ERBB3 FGFR1 FGFR2 FGFR4 IFNAR1 IFNAR2 IFNGR1 IL10RA IL11RA IL13RA1 IL15RA IL17RA IL17RB IL17RE IL1RAP IL27RA IL2RB IL3RA IL6ST IL7R IL9R INSR ITGA1 ITGA11 ITGA4 ITGA6 ITGA7 ITGA8 ITGA9 ITGAV ITGB1 ITGB3 ITGB4 ITGB5 KDR KIT LEPR LIFR LPAR6 MET NGFR PDGFRB RELN RXRA TGFBR2 TLR2 TNFRSF10B TNFRSF10D TNFRSF12A TNFRSF1A TNFRSF21 TNFSF11 VTN XCR1
Column: 41467_2025_57551_MOESM6_ESM.xlsx-Fig_3C-Unnamed_2

Genes (19): ACKR3 ACVR1 BMPR1B CD40 FGFR4 FLT4 IL13RA1 IL1R1 IL1R2 IL1RAP IL2RG ITGA2 ITGA4 ITGA5 ITGAV LIFR PDGFRA PDGFRB TNFRSF11B
Column: 41467_2025_57551_MOESM6_ESM.xlsx-Fig_3C-Unnamed_3

Genes (23): CCL22 CCL4 COL1A1 COL2A1 COMP CXCL1 CXCL12 CXCL2 FGF1 FGF2 IFNA1 IGF2 IL13 IL1A IL1B IL9 INHBB INHBE PDGFA PPBP PRL THBS2 TNFSF13B
Column: 41467_2025_57551_MOESM6_ESM.xlsx-Fig_3C-Unnamed_5

Genes (8): ACVR1 FGFR4 IL13RA1 IL1RAP ITGA4 ITGAV LIFR PDGFRB
Column: 41467_2025_57551_MOESM6_ESM.xlsx-Fig_3C-Unnamed_6

Genes (856): ABCG1 ABCG8 ABHD1 ABRAXAS1 ACER3 ACP3 ACSL1 ACSM3 ACVR1C ACY3 ADAMDEC1 ADAMTS18 ADAMTS2 ADAMTS20 ADAMTS4 ADAMTSL1 ADAMTSL2 ADAP1 ADCYAP1R1 ADGRF5 ADH1A ADRA1D ADTRP AFAP1L2 AGMO AKR1B1 AKR1C4 AKR1C8 AKR1D1 AKR1E2 ALDH1A2 ALDH3A1 ALDH3B1 ALDOB ALOX15 ALOX5AP ALX1 AMH AMY2B ANK3 ANKRD35 ANKRD65 ANO1 ANP32D APCDD1 APH1B APOF APOL3 APOM AR ARGLU1 ARHGAP11B ARHGAP36 ARHGAP39 ARHGAP4 ARHGAP44 ARHGDIB ARHGDIG ARMC5 ARMCX4 ART4 ASNS ASPDH ASPN ATAD3C ATG101 ATOH7 ATP6V1B1 ATP6V1E2 AURKC BATF BCAS4 BCL2 BDKRB2 BHMT BICC1 BMERB1 BMP3 BMP8A BNIP5 BORA BORCS8 BRD8 BST1 BTBD9 BTC C1R C2CD4A C2orf15 C3 C4BPA C5orf46 C9 CA14 CAB39 CABLES1 CACNG7 CALB1 CALML3 CAPN14 CAPN3 CAPN6 CARD14 CARD6 CASP4 CATSPER1 CATSPERE CBLN3 CC2D2B CCDC126 CCDC150 CCDC160 CCDC178 CCDC191 CCL19 CCL20 CCM2L CCN4 CCR7 CD200R1 CD44 CD52 CD80 CD82 CDC42SE2 CDC50B CDH10 CDH20 CDH3 CDH6 CDKL3 CDO1 CEACAM7 CELF2 CENPVL2 CEP70 CERKL CFAP47 CFAP57 CFHR5 CH25H CHAD CHI3L1 CHI3L2 CHRND CIMAP1B CLDN8 CLDN9 CLHC1 CLPB CMYA5 CNGA4 CNTN5 CNTNAP3 CNTNAP5 COL15A1 COL26A1 COLEC10 COMMD6 COMP CORO6 COXFA4L3 CPD CPEB1 CPS1 CRABP1 CRIP3 CRLF2 CRPPA CSF2RB CSF3 CSRNP3 CTNNA3 CTSS CTTNBP2 CUEDC2 CUTC CUX2 CXCL10 CYFIP2 CYP1A1 CYP2C9 CYP39A1 CYP3A7 CYP4A11 CYP4F12 CYP8B1 CYTIP DACH1 DAPK1 DBP DCC DCDC2B DGLUCY DHRS4L2 DIPK2B DISP2 DISP3 DLG2 DLGAP4 DLL4 DNAAF1 DNAAF19 DNAH12 DNAH6 DNAJC28 DOC2B DPEP1 DPH6 DPP10 DPPA3 DRC4 DRC7 DSC3 DUSP19 DUSP26 DYNLT5 EBI3 ECSCR EFNA5 EHD4 ELANE ELOVL7 EML6 ENC1 ENPP2 ENPP6 ENTPD2 ENTPD8 ENTREP1 ENTREP2 EOLA1 EPHX2 ERI2 ERP27 ERVV-1 ESRP1 ETNK2 EVA1C F13B F5 FADS1 FAHD2B FAM124B FAM169A FAM209A FAM236A FAM78A FAM9A FANCA FBXO36 FBXO5 FBXW10B FCGR2B FCRLA FFAR2 FGD5 FGF19 FGF9 FHIT FHL1 FIMP1 FNDC1 FOLR1 FOXJ1 FOXL2 FRMPD1 FRRS1L FSD1L FSIP2 FST FTH1 FURIN G6PC1 GAB3 GABRA2 GABRB1 GAD1 GALC GALNT14 GALNT16 GAP43 GAS2L3 GAS7 GCNT1 GDF3 GIMAP2 GJA10 GK2 GM2A GNA14 GNGT2 GNMT GOLGA6C GOLGA8S GPBAR1 GPC2 GPC5 GPM6B GPNMB GPR119 GPR146 GPR158 GPR20 GPR39 GPSM2 GPX3 GRAMD2B GREM2 GRIA1 GSAP GSDME GSTO2 GUCY1B1 GYS2 HAPLN1 HAVCR2 HECW2 HES1 HFM1 HIVEP3 HLA-DQA1 HOMER1 HOXC11 HPSE HPSE2 HRG HTRA1 HUS1B ID1 ID4 IFI6 IFIT1 IFITM1 IFITM3 IGF1 IGFBPL1 IGSF9B IKBKE IL1R2 IL1RN IL2RG IL31RA IL32 IL34 IL36G IL7R IMPG2 IRAK2 ISL1 ISL2 ISM1 ITGA10 ITGA9 JAK2 KCNA3 KCNH7 KCNJ16 KCNJ3 KCNJ6 KCNK15 KCNK5 KCNMB3 KCNQ3 KIT KLF4 KLHDC7B KLHL14 KLHL3 KLHL4 KLHL41 KLRC2 KLRC4 KMT5A KRABD1 KRT23 KRT79 KRTAP10-11 KRTAP11-1 KRTAP13-3 KRTAP19-1 KRTAP3-2 KRTAP5-2 KRTAP5-4 KRTAP9-1 L1TD1 LAMB3 LAMP3 LBP LCK LCMT2 LCN2 LCP1 LDB2 LFNG LGR6 LIMD2 LIMS2 LIPT1 LMAN1 LPCAT2 LRFN4 LRG1 LRMDA LRP1B LRRC19 LRRC3 LRRC34 LRRC7 LRRIQ1 LRRK1 LRRK2 LTB LURAP1 LVRN LYL1 LYNX1 LYZ MAB21L3 MAOA MAP3K7CL MASP2 MC4R MCUB MDGA1 ME2 MEDAG MGAT4A MICOS10 MMP10 MMP11 MMP28 MMP7 MMP9 MN1 MOB3A MOXD1 MPC1L MPIG6B MPP7 MR1 MRAS MSANTD2 MSTN MT1E MT1H MT1X MTCL3 MTRF1 MUC13 MUC2 MVP MYH11 MYO1G MYO3B MYO5C N4BP2L1 NAALAD2 NACA2 NAMPT NAT8 NBEA NCMAP NDUFC1 NEFM NEURL3 NFIB NHLRC1 NICOL1 NKD2 NKTR NMUR1 NOS3 NPPC NPR3 NR0B1 NR1D2 NR1I3 NRG3 NSRP1 NTNG2 NUAK2 NUF2 NUTM2D NUTM2F OAF OLFML2A OR10A7 OR10AD1 OR10G3 OR10G7 OR10H3 OR10J5 OR10P1 OR10S1 OR12D3 OR13J1 OR1F1 OR1J4 OR1L1 OR1N1 OR1S1 OR2A2 OR2A25 OR2A5 OR2B3 OR2F1 OR2H1 OR2J2 OR2M5 OR2T10 OR2T12 OR2T33 OR4D5 OR4E2 OR4F17 OR4K14 OR4K2 OR4M2 OR4N5 OR4P4 OR51B2 OR51B5 OR51V1 OR52E6 OR52K2 OR52L1 OR56A5 OR5AS1 OR5I1 OR5K1 OR5L2 OR5V1 OR6C3 OR6C4 OR6C75 OR6K3 OR6V1 OR7D4 OR8B12 OR9I1 ORM1 ORM2 OSBPL6 OTOGL OTUB2 OVOL1 OXER1 OXTR P2RY2 P4HA3 PAPLN PAQR4 PATL2 PBLD PBOV1 PCDH10 PCDHGA10 PCK1 PCP4L1 PDE6C PECR PF4V1 PFDN6 PHEX PHIP PI15 PI3 PIGR PIGW PIK3AP1 PIM2 PKD1L3 PKHD1 PKHD1L1 PKLR PLA2G1B PLA2G4C PLA2G7 PLAC8 PLCL1 PLD5 PLEKHF2 PLEKHG1 PLIN1 PLVAP PLXNC1 PMFBP1 PNMT PNPLA1 PODXL POLG2 POU2F1 POU2F2 PPEF1 PPP1R36 PRAP1 PRDM1 PRDM8 PRG4 PRKAA2 PRKACG PRKCH PRKG2 PROCA1 PROM1 PRORP PROZ PRPS2 PRR18 PRR23B PRRT1 PRRT4 PRRX1 PRTFDC1 PRX PTGFR PTGIR PTK6 PTPN7 PTRH2 PURG PXYLP1 QNG1 QTMAN RAB19 RAB27B RAB40AL RAB4A RAPGEF1 RARRES2 RASAL3 RASL10B RASL12 RBP7 RBSN REEP1 REG3A RFTN2 RHBDF2 RHOT1 RIMBP3B RIMS2 RIPOR3 RNF112 RNF148 RNF19B RNF212 ROBO3 RPL35A RRAD RTKN2 RTL9 RUNX1T1 RXFP4 RXRG S100A9 S1PR1 SAA1 SAA2 SAFB2 SAMD12 SAMD4A SBNO2 SCARA3 SCARF1 SCGB2B2 SCLT1 SCML2 SCN3B SCP2D1 SEMA6C SERPINA1 SERPINA3 SERPINI1 SFN SFRP2 SH3BP1 SIGLEC10 SIGLEC9 SIRPA SIRT4 SLC16A3 SLC17A1 SLC19A3 SLC22A13 SLC22A23 SLC26A4 SLC27A2 SLC2A6 SLC34A2 SLC35A2 SLC37A4 SLC38A3 SLC39A10 SLC39A14 SLC40A1 SLC4A4 SLC68A1 SLC6A1 SLC6A9 SLC8A3 SLC9A5 SLCO1B1 SLCO3A1 SLCO4C1 SLF1 SLFN11 SLN SLPI SMCO3 SMPX SMTNL2 SNCB SNED1 SOAT2 SOCS2 SOD2 SOD3 SORL1 SOX14 SOX5 SP3 SPATA6L SPDEF SPIN2A SPINK6 SPNS2 SPOCK1 SPON2 SRGN STAC3 STAT4 STH STOX2 STPG2 STRC SUGCT SULT1B1 SULT1C2 SULT4A1 SUPT3H SUSD3 SUSD4 SV2B SYBU SYCP2L SYNE3 SYT13 SYT17 SYTL2 TAAR8 TANC2 TARBP1 TAS2R31 TAS2R38 TAS2R60 TBC1D30 TBX5 TCAF2 TCP11 TENM1 TENM4 TEX101 TEX29 TFR2 TGFBI THBS2 THEMIS2 TIMP4 TLL1 TMEM108 TMEM117 TMEM132D TMEM178A TMEM200A TMEM204 TMEM266 TMEM35B TMEM54 TMIE TMT1B TNFAIP3 TNIP3 TNNT2 TNRC6B TNXB TOX TOX3 TPD52L3 TPK1 TRABD2A TRAIP TRIB3 TRIM3 TRIM45 TRPC3 TRPC5 TRPM6 TRPV6 TSGA10 TSTD1 TUBB4A TXNRD3 TYMP UBD UBE2I ULBP1 UNC5A UPB1 UPP1 USP2 USP43 VANGL2 VASP VCL VIPR1 VN1R4 VNN1 VNN2 VSIG2 WDR37 WDR46 WFDC2 WNK4 XKR6 XPNPEP2 ZBTB16 ZBTB7C ZC2HC1B ZC3H12A ZDHHC12 ZDHHC23 ZDHHC24 ZFAND4 ZFP92 ZG16 ZGLP1 ZGRF1 ZMAT5 ZNF174 ZNF184 ZNF215 ZNF280B ZNF296 ZNF391 ZNF438 ZNF471 ZNF474 ZNF483 ZNF554 ZNF628 ZNF737 ZNF80 ZNF823 ZSCAN30
Column: 41467_2025_57551_MOESM6_ESM.xlsx-Fig_4G-Input_data_into_IPA

Genes (22): AFP AGT AHSG ALB APOA2 APOC1 APOC3 CDH2 CPM DLK1 FABP1 FGA FGB FGG FGL1 FN1 GPC3 ID1 RBP4 SERPINA1 TF TTR
Column: 41467_2025_57551_MOESM6_ESM.xlsx-Fig_5C-E-Fig_5C

Paper: PMC11906828
